Paper: PMC11825688
Source: Rummagene, which extracts columns of genes from supplementary tables. Genes are given as human symbols even where the study used another organism, and not in the table's order.

Column: 42003_2025_Article_7652.nxml-Table_1-Abbreviation
Genes (15): CLCA1, SLC26A3, MUC2, CEACAM5, CEACAM7, ZG16, CEACAM1, MUC12, FCGBP, PIGR, MUC13, MEP1A, SLC26A2, LGALS4, ITLN1

Column: 42003_2025_7652_MOESM3_ESM.xlsx-Figure_2-Figure_2C_2D-_protein_abundance_iBAQ_and_of_proteome_for_each_protein_detected_in_larger_cohort_oriented_by_rank
Genes (29): JCHAIN, CTRC, CPA1, SERPINC1, LTF, SERPINA3, CELA3A, PRH1, FCGBP, FTH1, KRT6B, CLCA1, S100A8, MGAM, DPEP1, CELA3B, PRSS2, AMY2B, ZG16, S100A9, AMY2A, PIGR, PRB3, PLA2G1B, MUC2, ALPI, CUZD1, CEACAM1, CA4

Column: 42003_2025_7652_MOESM3_ESM.xlsx-Supplementary_Figure_6-Supplementary_Figure_6C-Protein_purity_marker_abundance
Genes (6): TTR, SERPINB6, SERPINB3, SERPINC1, SERPINA3, SERPINA1

Column: 42003_2025_7652_MOESM4_ESM.xlsx-unfiltered-S3_Crude_SS_data-Gene_names
Genes (218): EPS8, SRSF3, ATRN, ITLN2, ITLN1, ZG16B, MUC5AC, MME, VNN1, DSP, CTSG, CUZD1, PLPP1, STXBP2, MGAM, TLR3, PTPRJ, DPP4, SDCBP2, GGH, MUC6, SOD1, NPM1, LAP3, AMY2B, TTR, TTN, LGALS3BP, SLC9A3, DSC1, CA4, GDPD3, ARSA, PIGR, CEACAM7, PLBD1, SELENBP1, TPI1, CLRN3, MYO7B, NHLRC3, CD82, ADA, CSTB, CA1, ANXA11, SLC5A1, SLC44A4, SERPINB6, CELA3A, FLNC, ACE, AZU1, SERPINA1, C3, YWHAZ, TMIGD1, ANXA13, MUC13, JCHAIN, SMPDL3B, PRB3, CTSS, CTRC, AGA, ARF4, JUP, SLC26A2, PTGR1, PRSS3, ACADM, ENO3, H4C1, ENPP4, YWHAE, PRH1, MEP1A, ANPEP, CDHR2, MPO, LAMP2, FAHD1, NAALADL1, GSR, MUC16, CLDN7, RNASE3, CXADR, PIP, ALPI, ACY1, ZG16, DMBT1, PTGR2, FBXO6, CEACAM8, EPDR1, PLB1, MGAM2, PITHD1, GPRC5A, CAT, ANXA4, CELA3B, FLNB, RPL23A, SRRM1, CPA5, SERPINA3, NUCLEOLIN, MUC12, SLC3A1, GUSB, CLPS, PRB4, SI, PRSS2, BST1, TUFM, PLA2G2A, GP2, LYZ, ORM2, S100A9, ORM1, FCGBP, DLD, SMPDL3A, MUC2, MEP1B, NPC2, CAPN5, DNPEP, CLCA4, LGALS3, RETN, ELANE, PTER, A2M, PNLIP, KLK1, CALML5, PLS1, GALM, LCT, MUC5B, BLMH, AMY2A, TSPAN8, CASP14, PRTN3, CPA2, APOD, CEACAM1, SERPINB10, CD36, LCN2, SRSF2, PGK1, PSMA6, PEPD, CKB, SLC37A2, XPNPEP2, CEACAM6, SMR3B, CTSH, MDH1, DPEP1, TMPRSS15, TKT, AZGP1, S100A8, PDCD6, SERPINC1, ABCG2, PDCD6IP, EHD4, FTH1, MYO15B, MUC1, CPB1, FTL, NPR2, PFN1, NCSTN, LAMP1, CPO, A2ML1, CIB1, FABP1, TFF2, PLA2G1B, PRSS8, CLCA1, CAB39, MYH6, PLSCR1, EPX, SOD2, TSPAN1, SLC26A3, GALNS, SIAE, TREH, SERPINA5, LTF, CSTA, VDAC1, SGSH, MATR3, ENPP7, EPS8L3, LGALS4, STOM, PHLDB1, DSG1, SERPINA2

Column: 42003_2025_7652_MOESM4_ESM.xlsx-filtered-S3_Crude_SS-Gene_names
Genes (134): PRTN3, LCN2, KLK1, RETN, TTR, ADA, AMY2A, PLB1, PLSCR1, EPDR1, ENPP4, CEACAM6, GDPD3, ORM1, CA4, PLA2G2A, SERPINB10, PRB3, DMBT1, CLCA4, TKT, EPX, CLDN7, GGH, AZU1, ZG16, SERPINC1, CELA3A, SMPDL3B, MUC5AC, AMY2B, CTRC, FLNB, LAP3, SELENBP1, TTN, S100A9, GP2, AGA, SERPINB6, MGAM, LCT, SERPINA3, NPC2, EPS8L3, APOD, MUC2, DPEP1, JCHAIN, FABP1, LAMP1, CTSS, LGALS3BP, GSR, STOM, CEACAM1, CLRN3, A2M, CPA2, PIP, ZG16B, SI, PTGR1, DLD, MEP1A, SOD1, BST1, SERPINA1, CUZD1, SLC26A3, CLCA1, LGALS4, CA1, ARSA, PNLIP, ITLN2, NAALADL1, TLR3, CXADR, SLC26A2, NCSTN, CEACAM7, ENPP7, PLBD1, CDHR2, SERPINA5, MUC12, GPRC5A, PRSS2, LAMP2, S100A8, FCGBP, FTL, CELA3B, SMPDL3A, DPP4, C3, A2ML1, ANPEP, CTSH, ACE, CSTA, MME, SGSH, CPA5, CLPS, AZGP1, FBXO6, CPB1, SLC44A4, TMPRSS15, SIAE, GALM, NPM1, BLMH, PLA2G1B, PRSS8, FTH1, XPNPEP2, PRH1, PIGR, TREH, SERPINA2, MPO, GUSB, MUC5B, PRSS3, ATRN, ALPI, MEP1B, CTSG, LTF, ITLN1, CSTB

Column: 42003_2025_7652_MOESM4_ESM.xlsx-unfiltered_EV_data-Unnamed_3
Genes (210): NAALADL1, ITLN1, TMPRSS15, PRSS2, PLSCR1, JUP, EHD4, LTF, ITLN2, CEACAM5, ARSA, MPO, HLA-DRA, S100A9, IGL, MDH1, LCN2, PSMA6, ACE, GDPD3, DSP, PRSS8, LGALS3BP, MUC6, PEPD, YWHAE, ANXA13, SERPINB1, SLC44A4, PRSS3, PRB4, CTSG, GSR, PITHD1, PRH1, S100A7, SERPINB3, LAMP2, TSPAN1, SDCBP2, TMIGD1, SMPDL3A, ABCG2, SIAE, PLPP1, NCSTN, DPP4, MYO1A, SERPINB10, CLCA4, TTR, TREH, EPX, STOM, ELANE, SERPINB6, MEP1A, MUC1, PLS1, PTGR2, ZG16B, EPS8, RPL23A, CPO, SELENBP1, CUZD1, PRB3, GGH, CD82, CPA1, CLRN3, BLMH, AMY2B, ANXA4, PIP, MUC12, PRTN3, GP2, ANPEP, CKMT1A, SLC26A2, CAPN5, CALML5, VNN1, SERPINC1, CEACAM6, PTPRJ, SMPDL3B, SRRM1, DSC1, EPS8L3, H4C1, SLC5A1, MYO7B, MUC2, AGA, FABP1, CD36, PDCD6, TTN, PDCD6IP, CAD, ZG16, SRSF3, AMY2A, MGAM, SMR3B, S100A8, RNASE3, TFF2, NHLRC3, ORM1, LGALS3, GALNS, CASP14, CPA5, MYO1D, ORM2, CKB, PLA2G1B, MME, NUCLEOLIN, CLCA1, SOD1, CEACAM7, TLR3, VDAC1, ANXA11, DMBT1, PGK1, MUC16, CELA2A, MYH6, SERPINA3, SOD2, CTRC, APOD, SLC37A2, STXBP2, KLK1, DPEP1, ALPI, LGALS4, CEACAM8, CELA3A, ACY1, LAP3, PLBD1, SLC3A1, GPRC5A, NPM1, CTSS, SLC26A3, PTER, FCGBP, CLDN7, KRT6B, DSG1, DNPEP, SRSF2, EPDR1, ARF4, ENPP7, CPA2, SERPINA1, AZU1, ABCB1, NPR2, CPB1, SI, FTH1, AZGP1, GUSB, CP, CELA3B, MYO15B, SLC9A3, CAT, XPNPEP2, ENO3, FTL, PLB1, ASAH2, ACADM, AKR1B10, MEP1B, MUC13, YWHAZ, FAHD1, CSTA, MUC5AC, RETN, GAPDH, CA1, REG1A, PIGR, CAB39, CA4, A2M, CSTB, DLD, AMY1A, VIL1, JCHAIN, CEACAM1, CIB1, PNLIP, SGSH, BST1, CLPS

Column: 42003_2025_7652_MOESM4_ESM.xlsx-filtered_EV_data-Gene_names
Genes (195): PRTN3, JUP, CPA5, PLS1, LGALS3BP, EPX, CD36, S100A7, MUC12, SI, ANPEP, FABP1, XPNPEP2, MEP1B, ACE, SERPINA1, NUCLEOLIN, CASP14, MUC2, LAMP2, ACADM, PDCD6, TSPAN1, MEP1A, PITHD1, CIB1, NAALADL1, SLC9A3, ENO3, GSR, BLMH, VDAC1, VNN1, PSMA6, VIL1, GAPDH, SOD2, MDH1, PRSS3, FAHD1, ZG16, MYO15B, DSG1, CLCA1, MGAM, MYO1D, CLRN3, CELA2A, NCSTN, CPA2, PRB4, PRB3, EPS8L3, SLC26A2, TLR3, CAT, RPL23A, SLC5A1, TFF2, ARSA, MYO1A, GUSB, NPM1, SLC44A4, SDCBP2, LGALS3, ANXA11, CEACAM6, KLK1, MUC5AC, PNLIP, SRSF3, SERPINB3, A2M, CD82, SERPINB1, SMPDL3B, DSP, TREH, DMBT1, AZGP1, PLBD1, CEACAM5, ENPP7, GGH, CEACAM8, S100A9, RETN, SOD1, PRH1, CPO, DPEP1, PEPD, AKR1B10, CELA3A, MUC1, MME, ELANE, NHLRC3, PTGR2, PRSS2, CA1, FCGBP, PLB1, CELA3B, ACY1, PIP, ORM1, LAP3, SLC3A1, MUC13, CTRC, AMY1A, MUC16, CEACAM7, PTER, SERPINC1, JCHAIN, ZG16B, ABCB1, CEACAM1, CTSS, SELENBP1, PIGR, ITLN2, AZU1, S100A8, STXBP2, CAPN5, GPRC5A, CPA1, CUZD1, PLA2G1B, GP2, H4C1, SERPINB10, TTN, STOM, AGA, SGSH, PLPP1, ABCG2, PDCD6IP, SIAE, SMR3B, CLDN7, SLC26A3, SLC37A2, ASAH2, TTR, MYO7B, FTH1, CKMT1A, PTPRJ, CALML5, PRSS8, SERPINA3, CLCA4, CSTA, HLA-DRA, ANXA4, REG1A, MPO, ALPI, CSTB, CPB1, DPP4, DNPEP, AMY2A, CTSG, TMIGD1, RNASE3, CLPS, LGALS4, ITLN1, GDPD3, EPDR1, MUC6, PLSCR1, LCN2, DLD, GALNS, LTF, FTL, SRRM1, SMPDL3A, CKB, BST1, CP, APOD, EPS8, SERPINB6, TMPRSS15, CA4, CAB39

Column: 42003_2025_7652_MOESM5_ESM.xlsx-AllData-Gene_names
Genes (328): TPI1, HNRNPA2B1, CLPS, DNPEP, CKMT1A, C4BPB, APOC3, CEACAM1, MUC13, NIPSNAP3A, LDB3, GUSB, MUC12, CA4, CTSA, PRB3, CPA2, FN1, AMY2A, STOM, PNLIP, GZMA, GAPDHS, PSMA6, RNASE2, PSMA5, FHL3, TKT, CRP, DPEP1, PGLYRP1, C1QC, GOT2, CALML5, FAHD1, GGCT, ITLN1, HLA-DPB1, FLNA, SERPINB12, SMR3B, ARSA, PLEC, MAGEB3, CA1, SERPINB8, S100A7, ANPEP, EIF4A1, EIF4A2, SLC26A2, MYH14, TLR3, CELA3A, ACP3, SFN, ATP5F1A, GSDMA, APEH, AGA, NAGLU, APCS, AMBP, GDPD3, FCGBP, H4C1, PRH1, MUC6, CEACAM6, HNRNPU, LCT, SOD1, MGAM2, EPX, RNASE3, SBSN, RETN, GPX3, LDHB, SI, SERPINA4, FASN, ANXA1, YWHAG, BCAT2, PRB2, AHSG, ENO2, FLNC, HPX, LAP3, C6, C3, GALNS, CASP14, A2M, PRSS8, MAN2B1, C4B, FLNB, MEP1A, RACK1, FGG, CTRC, ORM2, HLA-DRB1, ITIH4, ALDOA, CEACAM8, TPT1, BST1, ARHGDIB, KRT18, C8B, APOA4, CSTA, CA6, TTN, LTF, SQOR, JCHAIN, IVL, CTSD, ORM1, TXN, COL1A1, CST4, SERPINB10, CKAP4, CTSG, PRSS3, CASP8AP2, C1QB, YWHAE, PSMB5, SERPINA3, KLK1, YWHAQ, APOE, GGH, SSH3, SMPDL3B, XDH, PEPD, AZU1, PDLIM5, SERPINA5, PSCA, APOC1, AMY2B, KNG1, ALPI, VIM, ZG16B, VNN1, CD63, PPIA, S100A16, ACTN1, LGALS4, LAMP2, MME, CSTB, TUBA4A, C8A, HRG, FTL, NAMPT, LXN, TAGLN2, TPM4, PTGR2, PRSS2, LGALS7, CLU, MIF, LYZ, HSPB1, EPCAM, NPR1, MUC5AC, GSN, PLBD1, MPO, GM2A, CTSS, PDXK, GP2, DKK4, CDA, SERPINC1, HABP2, PLA2G2A, GAPDH, AZGP1, KRT6B, BKGD, ATP12A, GNPDA2, OLFM4, LOXHD1, CELA3B, PRB4, DPP4, CRABP2, CP, SERPINB3, SIAE, MUC5B, MYH6, CDH1, LPO, DSP, FTH1, MUC2, SGSH, ATIC, ITGB2, CALML3, TREH, PTER, ACADM, FAH, CUZD1, TMPRSS15, EPDR1, PIGR, CDHR5, NCSTN, CD177, SLC44A4, ACE, YWHAZ, CST1, MGAM, NPEPL1, APOA2, CD5L, CTSH, NUP62, NUDT5, C8G, AHNAK, NPM1, TCN1, CAP1, SERPINB9, FABP5, SMPDL3A, CKMT2, SERPING1, PITHD1, GOT1, APOD, ALPL, NAALADL1, RBP4, EFCAB13, ARG1, PLB1, LGALS3BP, SELENBP1, S100A7A, CANX, FHL1, NCCRP1, APOB, HBA1, CHIT1, FBN1, C4BPA, TFF2, PKP1, TGM1, SERPIND1, ATRN, ENPP7, NPC2, ACTBL2, PRTN3, CST6, CEACAM7, CDHR2, TCAP, CFB, LCN2, GSTP1, CFHR1, HSPA5, PLA2G1B, BLMH, JUP, AGT, MEP1B, PRB1, ZG16, GC, CPO, CAT, SERPINB5, SOD2, ELANE, S100A9, PON1, SERPINB6, A2ML1, HSPE1, ENPP4, CPA1, DLD, C7, ATP5F1B, DMBT1, S100A14, SERPINB4, PNPLA6, EEF1B2, XPNPEP2, CLCA1, ITLN2, TTR, SLC26A3, PIP, DCD, GSR, S100A8, PLSCR1, CFH

Column: 42003_2025_7652_MOESM5_ESM.xlsx-Filtered_Data-Gene_names
Genes (307): LPO, SERPINB10, GDPD3, ORM2, EIF4A2, H4C1, C1QB, CPO, GALNS, MME, C4BPB, DSP, PLEC, ACP3, APEH, SMR3B, HLA-DRB1, RNASE2, PLA2G2A, CALML5, ARHGDIB, APOD, ATRN, MUC6, CSTB, CEACAM1, TLR3, C4B, FAH, MPO, AGT, AMY2B, AZU1, C8A, PGLYRP1, CPA2, CFHR1, SFN, CDA, CAP1, YWHAE, GSDMA, CA6, TREH, MUC12, CTSH, FCGBP, PSMB5, TXN, LGALS7, PIGR, HLA-DPB1, FLNB, PSCA, HSPA5, SERPINA3, DLD, PRSS2, APOE, ITLN2, S100A9, RACK1, FASN, TUBA4A, SERPINB3, EPDR1, PNLIP, PRB2, SERPIND1, ATP5F1B, MUC5AC, ALDOA, PKP1, ENPP4, PRB4, KRT18, EPCAM, S100A7, LCN2, RBP4, TTN, TCAP, ORM1, HSPB1, SQOR, ACTBL2, SMPDL3B, PRH1, EEF1B2, TKT, APOA2, KNG1, PON1, CHIT1, CLCA1, GAPDH, NAMPT, NPC2, PDLIM5, TMPRSS15, SELENBP1, FTH1, JUP, C1QC, CFB, SOD2, S100A8, AMBP, DNPEP, FGG, C7, ENPP7, HNRNPA2B1, BCAT2, MUC13, SERPING1, CA4, TTR, IVL, CKMT2, STOM, CEACAM7, APCS, GPX3, C4BPA, PITHD1, SGSH, NPEPL1, LAMP2, ELANE, FHL3, MUC5B, EPX, FLNC, PSMA6, MEP1A, CELA3A, PDXK, APOB, CTSS, NUDT5, FN1, FABP5, APOA4, GOT1, GOT2, S100A16, ATP5F1A, CLU, PLA2G1B, TAGLN2, HNRNPU, COL1A1, C8B, VNN1, GSN, ANPEP, SERPINA5, CANX, APOC3, TPI1, CRABP2, ACADM, CTSD, CP, MAN2B1, APOC1, CALML3, PLBD1, SSH3, LDB3, SLC26A3, SMPDL3A, CTRC, YWHAZ, CD63, SERPINB8, LYZ, PRSS8, C8G, LCT, SI, CKMT1A, GM2A, PRB3, MYH6, NAALADL1, SERPINB4, GSR, C3, S100A14, CASP14, EIF4A1, SBSN, NPM1, PLB1, LGALS3BP, LAP3, PIP, SOD1, TPM4, HPX, CPA1, CA1, JCHAIN, DPP4, ZG16, HSPE1, CEACAM6, CD177, ACE, PPIA, YWHAQ, SERPINA4, CFH, GGCT, AHNAK, CD5L, TGM1, CST1, FLNA, MGAM2, FBN1, PRB1, DMBT1, XDH, CST6, AZGP1, MEP1B, CDHR5, NIPSNAP3A, CKAP4, CRP, KRT6B, FAHD1, LTF, ALPL, SERPINB6, GGH, FTL, SERPINB5, SLC26A2, BLMH, LXN, ITGB2, PSMA5, YWHAG, DPEP1, TFF2, PLSCR1, CTSG, NCSTN, CST4, CLPS, A2M, TCN1, CDH1, AHSG, GZMA, ITLN1, SIAE, HRG, AGA, SERPINC1, PRTN3, PNPLA6, AMY2A, A2ML1, MUC2, ZG16B, MGAM, GUSB, RNASE3, XPNPEP2, CEACAM8, FHL1, C6, GSTP1, ALPI, PEPD, GAPDHS, ANXA1, CDHR2, SLC44A4, S100A7A, BKGD, HBA1, ACTN1, NAGLU, BST1, DCD, ITIH4, CUZD1, ARG1, CSTA, ARSA, LGALS4, GP2, VIM, CAT, RETN, KLK1, OLFM4, GC, NCCRP1, PRSS3, CELA3B

Column: 42003_2025_7652_MOESM6_ESM.xlsx-Tryptic-Unnamed_3
Genes (220): PEPD, LAP3, PTPRJ, MEP1A, ANXA13, RETN, STOM, SLC5A1, TSPAN1, SERPINA1, MUC12, LGALS3, YWHAZ, SLC3A1, CA1, SERPINA2, PDCD6IP, ARSA, PDCD6, PTER, S100A8, PNLIP, MUC5AC, TKT, TLR3, SLC9A3, LYZ, TTN, PRSS8, BST1, PLA2G1B, ORM1, PRB4, MYO15B, ZG16, DNPEP, GUSB, FLNB, VNN1, ORM2, SERPINC1, DSG1, CPA5, MDH1, EHD4, ANPEP, CD36, LAMP1, APOD, ALPI, SLC26A2, KRT6B, MUC1, MME, CD82, CEACAM7, FLNC, TMIGD1, ITLN2, TSPAN8, PLSCR1, ANXA11, C3, TMPRSS15, MPO, FBXO6, TTR, CLDN7, CAT, CTSG, SLC37A2, CASP14, NPC2, SMPDL3A, SERPINA5, STXBP2, CALML5, CKB, A2M, ITLN1, AZU1, GALM, CLRN3, GGH, A2ML1, CTSS, CEACAM6, TUFM, DPP4, SLC26A3, EPX, LCT, TFF2, TREH, MUC5B, CPB1, JUP, SDCBP2, ACY1, PRSS3, NCSTN, FTL, DPEP1, CAPN5, ATRN, SMPDL3B, RNASE3, MATR3, MUC13, CELA3B, PLA2G2A, LCN2, PLB1, CLCA1, TPI1, CPA2, PGK1, SRRM1, CAD, CEACAM1, H4C1, RPL23A, LGALS3BP, MUC2, CIB1, DLD, NHLRC3, MYO7B, PRH1, CUZD1, CPO, CSTA, CELA3A, ARF4, JCHAIN, GPRC5A, ENPP7, YWHAE, CA4, PRTN3, ADA, PLS1, LTF, DSC1, CLPS, SERPINB10, GP2, SMR3B, LGALS4, SOD2, SRSF3, AMY2A, SI, FAHD1, LAMP2, ABCG2, PLBD1, PRSS2, SERPINB6, PITHD1, PTGR1, CAB39, EPS8, ACE, NPM1, CXADR, ZG16B, PRB3, CTRC, NUCLEOLIN, PIP, AMY2B, NPR2, MUC16, MEP1B, SLC44A4, MYH6, SGSH, DSP, DMBT1, PSMA6, EPS8L3, GSR, ELANE, SOD1, SIAE, NAALADL1, PTGR2, S100A9, GALNS, EPDR1, MUC6, CTSH, PIGR, SRSF2, FCGBP, PFN1, MGAM, AGA, ANXA4, CDHR2, ACADM, CEACAM8, KLK1, CLCA4, BLMH, SELENBP1, AZGP1, MGAM2, ENPP4, CSTB, PLPP1, GDPD3, XPNPEP2, PHLDB1, FABP1, SERPINA3, VDAC1, FTH1, ENO3

Column: 42003_2025_7652_MOESM6_ESM.xlsx-Semi-Tryptic-Gene_names
Genes (174): H4C16, BST1, BLMH, PTPRJ, EPX, VIL1, STOM, PLS1, CAB39, ELANE, EMP2, CLPS, SDCBP2, PRSS8, PRSS3, NPC2, MPO, MYO7B, AMY2B, TSPAN8, DMBT1, ZG16, AZGP1, PLBD1, LTF, RETN, SLC3A1, SI, EPS8L3, MUC12, BUB1B, CTSS, SERPINB8, CELA3B, TREH, XPNPEP2, VDAC1, TLR3, MEP1B, ITLN1, SERPINC1, JUP, S100A8, LAMP2, SOD2, FTH1, CTRB2, NAALADL1, CD36, TFF2, TTN, EPS8, PIP5KL1, CEACAM8, CDHR2, ANPEP, CUZD1, PLPP1, CELA3A, CPB1, MYO15B, RNASE3, CD82, CLDN7, LRRC71, PDCD6, CYCS, PIP, PNLIP, MUC5AC, GP2, ATRN, SOD1, CASP14, CLRN3, SELENBP1, SLC9A3, NUCLEOLIN, TSPAN1, TKT, KLK1, TMPRSS15, SLC26A2, GUSB, CIB1, SMR3B, ALPI, PLA2G1B, CCDC191, ITLN2, CKB, CTRC, SGSH, AZU1, TM4SF4, CA1, ABCG2, S100A9, PEPD, DNASE2, ANXA11, CEACAM1, ACE, TTR, SIAE, LYPD8, NPM1, SLC26A3, FAT4, CEACAM6, LAMP1, CLCA1, GSR, CPA2, A2ML1, FABP1, LYZ, MUC2, VNN1, GDPD3, JCHAIN, FCGBP, EPDR1, LGALS3BP, GAPDHS, ABCB1, FTL, PRSS2, SMPDL3A, PDCD6IP, DSP, DPP4, C2, PRB4, GAPDH, LGALS4, PRTN3, GALM, PRH2, IGLL1, SMG1, RPL23A, A2M, PLB1, CXADR, ZG16B, SERPINB6, GGH, DPEP1, SMPDL3B, PRB3, LCN2, AGA, NCSTN, MUC1, LAP3, DLD, MUC6, APOD, ORM1, PLA2G2A, HSPA9, PIGR, CEACAM7, MUC13, CTSG, CA4, MEP1A, DNAH7, SERPINB10, FAT3, AMY2A, MUC5B, CLCA4

Column: 42003_2025_7652_MOESM7_ESM.xlsx-unfilt-Genes
Genes (254): PSMA6, STOM, SRRM1, PTGR2, AZU1, ACSL1, SERPINA3, VDAC1, ITLN1, KLK1, RNASE2, LTF, ENO3, JUP, GP2, CDHR2, SDCBP2, SIAE, CA2, GAPDH, AMY2A, PLSCR1, SLC9A3, AQP1, PIGR, CAB39, CLRN3, TTN, PDCD6IP, SCARB2, A2M, SERPINB6, PNLIP, CLTC, FHL1, PSMA4, MACROH2A1, PRSS3, CLPS, CA1, SLC3A1, ABCG2, NCSTN, S100A6, FCGBP, HSPA5, FTH1, CXADR, ANXA13, STYXL1, MGST3, PRB3, CELA3A, CLCA4, PITHD1, SYCP1, VNN1, PTTG1IP, MPO, DNPEP, CEACAM8, LGALS3BP, RETN, CD36, LAMP2, CELA3B, PGK1, HPCAL4, SMPDL3A, DSP, LGALS4, PLA2G1B, AZGP1, RPL23A, SLC44A4, SMR3B, PSMB10, PEPD, NLRP13, MUC5AC, SGSH, LGALS7B, ANXA11, TPI1, ACADM, PDCD6, SNAP23, ACE, CASP14, CIB1, DLD, TMPRSS15, DPP4, PRH2, PTPRJ, MGAM2, NHLRC3, ELL, CTRC, PSPH, SOD1, PLB1, PLSCR4, BST1, ELANE, CTBS, PRG2, PLPP1, DSG1, MRPL33, SMIM22, LYZ, CKB, ACAD11, NUCLEOLIN, CSTA, ADA, DMBT1, ACTBL2, DPEP1, GUSB, PRSS8, HSPE1, AMY2B, CALML5, APOD, MUC4, BLMH, CLIC1, GALNS, DEFA5, SKIDA1, S100A8, MUC13, ENPEP, CD63, PLS1, ITLN2, S100A9, ACY1, CPB1, CSTB, PLBD1, ARSA, CLDN7, AGA, FAM111A, FLNB, MEP1B, PIP, CKMT1B, CA4, HMGCS2, ZG16B, MDH1, PRSS2, TOLLIP, SOD2, GGH, CEACAM6, FTL, PSMA2, LGALS3, C3, ALPI, GUCY2C, FAHD1, PLA2G2A, SERPINC1, PSMB3, NPM1, SRSF3, ETFA, IGLL1, TFF2, TLR9, CEACAM7, FRK, FABP1, CKM, MUC6, NAALADL1, CTSS, KRT6B, CDHR5, SI, MDH2, PLD1, LCN2, TREH, FBXO6, SLC37A2, XPNPEP2, GSR, ACSM2B, CAPN5, PRTN3, MUC1, PNLIPRP2, DNASE2, TF, MYO7B, PSMA5, SERPINA1, SERPINE2, LAP3, ORM1, VDAC3, MUC2, STXBP2, ABCB1, SLC26A3, GDPD3, CPO, PRB4, CD82, PTER, MUC12, SMPDL3B, HLA-DMA, CUZD1, SELENBP1, SLC1A1, EPS8L3, SEC61A1, RNASE3, CEACAM1, CTSG, RRAS2, MEP1A, TMIGD1, TTR, MYO15B, EPS8, COL1A1, SERPINB12, H4C16, BROX, EPDR1, SLC26A2, EPX, MGAM, GPRC5A, JCHAIN, CPA2, SERPINB10, ATP5F1B, TLR3, EPS8L2, TSPAN1, SERPINA5, ANXA4, ZG16, MME
